Paper: PMC9968988
Gene lists read by software from the paper's tables and supplementary files (Rummagene). Names were converted to human gene symbols, whatever the organism studied; row order is not kept.

Column: mmc3.csv--Var1; mmc2.csv--external_gene_name
Caption: 27 targets were found to be present in 6 or more SMs (Figures 2B; **Table S2**)  Table S2. Frequency of drug targets among effective SMs from drug screen
Genes (536): ERN2, CYP3A4, CSNK1G3, EPHA1, RAF1, HDAC11, FFAR1, CSNK2A3, GAK, PRKCD, HASPIN, NUAK1, FER, HRH1, CCR2, PRKCQ, STK10, TAOK1, AURKA, STK32C, SRPK2, HTR1B, RPS6KA2, DBI, DYRK2, CTSV, MAPK12, CRHR1, MMP14, PHKG1, CCNE1, PAK1, CHEK1, HCK, MATK, XIAP, HTR2A, INSR, MAP3K7, GABRA5, RPS6KB2, PIP4K2C, PIK3C3, MAP2K4, HDAC1, CSNK1E, MYO3B, PIP5K1C, PI4KA, EPHB4, FES, MAP3K4, PDGFRA, CBX1, CSNK1A1L, RPS6KA3, LRRK2, MAPK14, EPHB3, GMNN, DDR2, MNAT1, SRMS, MAP4K2, ROCK2, TPR, CDK12, BIRC3, NIN, ADRA1A, MKNK2, AURKB, STK24, MAP4K1, NR1H4, SLK, MAP3K14, HDAC9, EDNRA, ADAM17, ACVR1B, MMP7, PRKD3, ERN1, HTR2C, GABRA6, MARK4, WEE2, GABRE, GABRG1, TNK1, CDK5R1, FDFT1, ADRA2C, MAPK10, MAP3K3, PI4KB, HSD17B10, CCNA1, HDAC3, MAP2K2, MAP3K5, JAK2, CDK1, HTR1A, STK11, CSNK2B, CAMK2D, JAK1, MYLK3, TAOK2, MAPKAPK2, HTR7, GABBR1, FLT4, CHEK2, CDK6, GABRR3, SLC29A2, PRKAA1, ULK3, ADORA3, HTR2B, MYT1, GABARAPL1, COQ8A, MMP17, STK38L, STK32B, SLC29A4, NOX4, EGFR, CDK5, MARK1, PDGFRB, SBK1, DRD2, TLK2, SRPK3, PRKCE, MAPK3, PRKG2, PDE4C, SGK3, PRKD2, KCNQ1, PDPK1, SYK, GABRQ, STK16, ENPP4, RAC3, ADRA1D, IRAK1, LATS1, RAC1, CCNB3, CSNK2A2, ACVR1, GABRG2, CTSB, LIMK2, MMP1, LCK, SGK1, ULK1, TEC, TNK2, PRKCZ, CTSL, MKNK1, MMP12, NR3C1, ACVR2B, BLK, NOX1, LIMK1, NOX5, ADAMTS4, RPS6KA6, GABRG3, FRK, FGR, PIK3C2A, ADRA1B, CSNK1A1, IGF1R, HIPK4, GABRA3, ACVRL1, CDK7, ULK2, GSK3A, MAPK13, CDK3, ADRA2A, MTOR, MLX, MAP3K1, EPHB2, ERBB2, PTK6, PIK3C2B, HDAC5, MMP9, RPS6KA1, MASTL, CACNA1C, CDKL5, KCNH2, MYLK, MAP4K3, EPHA7, MAP3K2, MAPK1, ADAM19, EPHA6, CYBB, BIRC7, NOX3, BRSK2, FLT1, MINK1, MYLK2, STK36, NIM1K, GRPR, YES1, EIF2AK3, PRKCI, HDAC10, SGK2, AXL, CCNA2, CAMK1, CELA1, HDAC7, CAMK2B, LMNA, CAMK1D, MAPKAPK5, GABRA1, TSHR, EPHA4, CCND1, CCNB1, PRKDC, MAP2K5, DAPK1, PIK3CB, MAP3K11, DYRK4, STK33, NLK, NEK3, F2R, PIK3CD, CHKA, SPHK2, CDK2, MAP2K3, BMPR1B, PIM3, ADAM9, TYRO3, MMP8, HDAC8, CLK3, ORM1, TNNI3K, MERTK, EIF2AK2, AURKC, CAMK2A, PAK4, BCR, PRKAB2, RIPK2, PTH1R, CDK9, CSNK2A1, GABBR2, KCNE1, MAPK8, MMP19, MAP4K4, HDAC2, PRKACA, EPHA3, TLR4, CASK, FGFR2, PAK3, CDK18, SLC5A7, SLC29A3, ABL1, MAP3K20, GABRR2, ADRB3, AR, VRK2, DAPK2, EPHA8, ADRB2, CLK2, HDAC6, CLK4, GRK7, BTK, PRKAG1, NTRK3, EHMT2, ADAM10, PRKD1, IL2, ATP5F1B, CHUK, ZAP70, KRT23, NFE2L2, LINC02210-CRHR1, MAPK15, PAK6, PIM1, PPARD, PRKAA2, TBK1, TGFBR1, CTSD, HUNK, PRKAG3, NEK1, PASK, SIK2, KIT, FGFR1, MARK3, STK17A, STK3, PRKCB, WEE1, CCNB2, GABRB1, LATS2, ITK, CHKB, DRD4, STK25, PRKCG, PRKCH, ORM2, DYRK3, TERT, CCNH, GABARAP, STK35, PEAK1, GABRR1, PKMYT1, FYN, CAMKK2, MAP3K21, TNIK, CAMK2G, CYP1A2, MYLK4, STK39, WNK2, PRKAG2, CYP19A1, SIGMAR1, GABRD, EPHA2, CLK1, CDC42BPG, LYN, PRKAB1, MAP2K1, INSRR, STAT5B, HDAC4, DMPK, EPHB1, MELK, FFAR2, MARK2, FIP1L1, ALOX12, CCNB1IP1, MAP3K9, HTR1D, IKBKE, NUAK2, EPHA5, NEK11, TYMP, TYK2, PLK4, GABRB3, PAK5, FGFR3, SLC18A2, RIPK3, NEK7, CSK, MAPK11, GSK3B, WNK3, MMP2, NTRK1, CCNE2, KCNK3, DYRK1A, ADAM12, GABARAPL2, BMPR1A, IKBKB, ABL2, EEF2K, IRAK3, APEX1, PIM2, MST1R, BMP2K, TSSK2, CXCR4, SRC, ADRB1, HIPK1, TESK1, DDR1, TTK, PRKX, MAP2K6, GHSR, NPM1, PLK3, ACVR2A, MAP3K19, HIPK3, ADAMTS5, MMP3, SLC29A1, MUSK, MMP13, SIK1, PDE4B, RET, PLK2, PDE4D, CDK4, CCND3, BIRC2, CCNO, AKT1, IRAK4, PIK3C2G, CYP2C9, DYRK1B, MAP3K8, NEK2, RIPK4, CXCL8, BMX, CSNK1G1, MMP26, POLI, MAPK7, TLK1, NTRK2, MAPK9, BRAF, NADK, TXK, NEK4, DAPK3, MET, KDR, ERBB3, GRM4, BLM, CCL2, BMPR2, GRK1, ACVR1C, PIKFYVE, APP, TRPM6, STK17B, GABRA4, TAOK3, ALK, BRSK1, MMP15, CDK17, MAP4K5, HIPK2, ALDH1A1, SIK3, CDK16, CTSK, FLT3, DRD1, PIK3CA, GABRB2, GABRP, AAK1, ERBB4, CSNK1G2, MMP16, ANPEP, TESK2, ANKK1, CRKL, RGS4, CSNK1D, ADRA2B, HPGD, STK4, PDK1, SLC18A1, CDK14, PIK3CG, CYP2D6, PTK2, PRKCA, GABRA2, MAP3K10, BLNK, PDE4A, PHKG2, CSF1R, DCLK2, JAK3, NEK6

Column: mmc4.csv--Unnamed_0
Caption: SMI AZ4 (Figure 5). We hypothesize that the off-targets unique to AZ4 (Figure S5; **Table S3**)  Table S3. pIC50 values of drug targets of GSK3β-targeting SMIs used for validation
Genes (274): CDK16, PRKD3, PRKCH, ACVR2B, PIM2, AXL, CSNK1G3, MYO3B, CDKL5, PRKCD, HIPK2, FLT1, CYP3A4, AAK1, MYLK3, LRRK2, AURKC, MAP2K1, AKT1, CSNK1A1L, PRKDC, FGFR2, RPS6KA1, FGR, ULK1, HCK, BTK, CSNK2A1, PRKAA2, STK3, CSF1R, AURKA, PRKD2, PHKG1, RPS6KA5, PIK3CA, EPHA5, CCNE1, CALM2, MAPK7, PRKD1, MAP3K9, SGK3, CSNK1G2, SLK, ROCK2, CDK17, ABL1, GYS2, MAP3K10, NUAK1, BRSK2, RET, PIK3C2G, MARK1, TLK2, EEF2K, ALPP, NEK1, EGFR, CCNE2, KDR, MAP4K4, SYK, MAPKAPK2, DAPK1, PRKACB, MAPKAPK3, FIP1L1, NEK4, TBK1, CAMK1, MARK3, MAPK10, GAK, TAOK3, PIM1, PRKACG, MST1R, PLK4, DAPK2, ACVR1C, MAP3K11, WNK3, CAMKK1, STK16, GRK1, CCNA1, CALM1, ACVR1, LYN, FLT4, MAPK13, PIK3C2B, STK4, MAP3K5, HIPK3, CDK5R1, FLT3, RPS6KA6, EPHA2, HIPK4, STK25, CSNK2A2, AKT2, NEK2, MAPKAPK5, LATS1, EPHA1, LATS2, INSRR, MUSK, CCNB3, MAPK14, TLK1, TNK1, STK17B, CSNK1G1, CDK14, MERTK, ANKK1, MAP3K14, ALPI, MAP4K2, ABL2, MAP2K3, EPHB4, PKN2, PIK3C3, CCNB1IP1, RPS6KA3, PIK3CD, PHKB, ITK, MAP4K3, PAK4, GYS1, PIK3CB, CDK3, EPHA6, CHEK1, CDK2, ACVRL1, AURKB, PDPK1, ATR, MAPK8, PHKG2, CSNK1D, PEAK1, WEE1, SIK3, BMPR1B, MYLK, JAK2, EPHA4, MYLK4, MAPK1, EPHA7, JAK3, PHKA2, EPHB1, CSNK1E, DYRK4, CALM3, MAP3K7, PRKCB, CAMKK2, FER, DMPK, NEK7, DDR2, CDK9, MAP4K5, PLK3, IRAK1, YES1, STK24, FYN, AHR, MET, LIMK1, RIPK2, MAPK12, GRK7, NTRK2, CDK5, STK33, BMPR1A, PRKCI, SRC, TAOK2, GSK3A, ULK2, BLK, PIM3, MINK1, CCNB1, TYK2, MAPK15, MAP3K21, PRKCQ, TNIK, SIK2, CHUK, PHKA1, PIK3C2A, GSK3B, BMPR2, ACVR2A, CLK3, NUAK2, CSNK1A1, EIF2AK2, NLK, RPS6KA2, MAPK11, ALPG, PRKCG, EPHB2, TXK, CLK4, PDK1, FGFR3, HIPK1, CCNO, SRPK1, CSK, STK17A, DYRK2, HASPIN, CDK1, PRKACA, PAK3, PKD1, MAPK9, TESK2, PAK6, BRAF, IKBKB, IGF1R, RIPK3, PAK1, TGFBR1, CLK1, SGK1, FES, TYRO3, MAP4K1, MKNK2, CCNB2, MYLK2, LCK, MAP3K19, PRKX, MKNK1, CLK2, MATK, PIK3CG, NTRK3, DAPK3, NEK6, FGFR1, PRKCA, DYRK3, TSSK2, DYRK1B, PRKG2, MAPK3, ALPL, CCNA2, SPHK2, DYRK1A, CHEK2
